Paper: PMC10790708
Source: Rummagene, which extracts columns of genes from supplementary tables. Genes are given as human symbols even where the study used another organism, and not in the table's order.

Column: mbio.03011-23-s0001.pdf-61-GO_0007155_cell_adhesion
Genes (40): PCDHGA4 ADGRG1 PCDHGA11 PCDHGA5 PCDHGA3 PCDHGB5 FLG2 RELN PCDHGA1 EPHA8 NFASC POSTN NRCAM PCDHGB7 PDZD2 PCDHB5 PTK2B DSG2 PCDHGA6 PCDHGA8 VCAM1 PCDH20 CDH2 CLDN4 ITGAD EMP2 F11R ADAM32 CD24 PCDHGB4 PCDHGA10 PODXL PCDH15 PCDHGA9 ITGA9 CD177 PCDHGB6 JUP NPHS1 PCDHGA2

Column: mbio.03011-23-s0001.pdf-62-CHL1
Genes (41): CYP1B1 LGALS3BP MFGE8 NEXN ACAN NCAN PCDHB10 MYH10 NRXN2 ICAM5 FES CADM1 OMD EFS CCDC141 CDH16 PCDHB12 SRC ITGB3 DPP4 ACKR3 SIGLEC10 PARVB ITGA3 NEO1 CDHR2 PMP22 APP SUSD5 SULF1 FBLN5 HAPLN4 THBS2 CX3CL1 AOC3 RHOB CEACAM1 CD9 FARP2 TNR ADA

Column: mbio.03011-23-s0001.pdf-63-SDC3
Genes (42): PIK3CG TNFAIP6 JAM3 GPC4 EMP2 MERTK NCKAP1L PCDH9 PIK3C2B ERBB4 PODXL JUP PDPN ERG FMNL1 LAMB3 ITGBL1 SVEP1 IGFBP6 NRG1 CDH2 RELN EDIL3 LCP1 CGREF1 KDR OPCML FSCN2 FLT1 NTM MST1R VAV3 COMP ITGB7 LAMA4 CADM4 PCDH7 PCDH19 CD24 ADGRG1 PTK7 NLGN1

Column: mbio.03011-23-s0001.pdf-64-PSTPIP2
Genes (45): SNAI1 EPHB3 NTN4 JAM3 PAK1 RHOJ CXCL12 TGFB1 EMILIN1 SDC3 SNAI2 ENG ITGB8 RND3 TYRO3 CARMIL1 CORO6 FMNL2 TNFAIP3 SIRPA PRKCZ TGFB2 BDKRB1 SRC VAV2 EPHA3 THBS1 ADAMTS12 STRIP2 SH3KBP1 RHOB RHOBTB3 MMP2 PIK3CD CLN3 PDGFRB KCTD13 LAMA5 EFS SRGAP1 PTK7 L1CAM LURAP1 FUT8 SHROOM2

Column: mbio.03011-23-s0001.pdf-69-PLET1
Genes (44): FST FOXO1 MGP SCX FYN PDX1 SYT1 EYA2 CAPRIN2 SQSTM1 FGF22 WNT4 NME1 UHRF2 THRA CDX2 STYK1 PMP22 TNK1 YES1 RIMS2 FGF10 SOX15 PPARG NR2F2 RXFP1 FHL1 RASGRP1 FOXQ1 NKX2-3 ETV6 VDR GADD45G SPATA18 RHOB SMAD9 NR1D1 RNF125 GATA2 EYA1 FES SOHLH1 NGEF GGN

Column: mbio.03011-23-s0001.pdf-70-FOXL1
Genes (41): PTPRB FGFR1 OSR1 TLL1 GJA5 TMEM176B OVOL2 PRKD1 COL18A1 SYK FOXS1 SLCO4C1 ADGRG1 CSPG4 PTK2B NR5A1 FOXA1 DLX6 IGSF10 NKX2-2 ADAM15 FLT1 GLI2 CAV3 FGF9 SEMA5A FOXC2 BMP4 DLX5 ROR2 WIPF3 DLX3 SRC ONECUT1 KDR EPHB2 NRCAM SOX11 WNT7A SARM1 ARHGAP24

Column: mbio.03011-23-s0001.pdf-76-CYP1A1
Genes (44): PPARGC1A PTK2B MMP9 SMAD9 DDIT4 ITPR1 MMP3 DPP4 MMP2 TH PLAT ADIPOQ PRKCD POSTN SERPINA1 ALDOC CHRNB2 VCAM1 TGFB3 TLR4 VEGFD EDNRA ACSL6 VLDLR RYR1 SRF CD24 ARNT2 PDE5A MYB TGFB1 ADORA1 TGFBR2 EGR1 IL1A FLT1 CX3CL1 PRKCQ AGTR1 MMP13 CRYAB CASP1 FOSL2 TGFB2

Column: mbio.03011-23-s0001.pdf-81-AGTR1B
Genes (40): CXCL11 PYCARD LGALS9 C3 GPER1 IL1A IL4R TNFRSF1B IL17RE CCR1 CCL7 CXCL3 CX3CL1 NGF RELB HPSE TGFB1 HCN1 CSPG4 KIT TBXA2R KNG1 CXCL10 EPHX2 IGFBP4 NTRK2 OLR1 CXCL2 PRKCQ CCL20 TLR10 PRKCZ BDKRB1 PTGS1 GGT5 THBS1 S1PR3 TLR4 F2RL1 SERPINA1

Column: mbio.03011-23-s0001.pdf-89-TBX2
Genes (6): SUSD5 FOXC2 PLN CDH6 ONECUT1 ANGPT4

Column: mbio.03011-23-s0001.pdf-178-HCK
Genes (41): PTAFR CD14 HCN1 SPHK1 TNFRSF4 CSF1R CCL22 PTGS2 SDC1 IL15 PLPP3 SELP PCDHB9 PRKCZ IL17F NLGN3 CIITA OMD CXCL3 PCDHB7 HYAL3 IL1R1 NGF PCDHGB7 CCDC141 NLRP3 ITGB4 PCDHB4 CXCR3 CLDN6 CCL7 IL1A VWF SVEP1 PTGFR CXCL10 GP1BA CCL2 CCR1 VCAM1 CXCL1

Column: mbio.03011-23-s0001.pdf-180-DNAJC2
Genes (13): POLE POLA2 PIF1 BLM DSCC1 TICRR CHAF1A RRM2 POLA1 RFC3 MCM7 LIG1 RECQL4

Column: mbio.03011-23-s0001.pdf-193-IL1RN
Genes (42): TGFB2 CDNF GRB10 DLC1 TAGAP ANGPT4 TENM3 ANPEP GABRA3 CSF3 PDGFRB GAS6 LVRN GABRG1 SPP1 CXCL16 CBLB SYDE2 TOM1L2 OPHN1 BEX2 PDE1B PLPP1 FGF11 PLPP3 NOX1 ARR3 RASL10B TCP11L2 TNFRSF25 LRRC39 GABRA1 NPR2 PPARG STARD8 RASAL3 CALCOCO1 RAPGEF4 TNFRSF11B PDE7B SRGAP3 PAG1
